Paper: PMC7927130
Source: Rummagene, which extracts columns of genes from supplementary tables. Genes are given as human symbols even where the study used another organism, and not in the table's order.

Column: cancers-13-00903-s001.xlsx-Foglio1-Unnamed_1
Caption: Click here for additional data file
Genes (16): RET, NF2, PRKDC, MUTYH, DAXX, BCL10, AKT1, MYH9, MYCN, MSH2, FBXW7, CDKN2C, ARID1A, CHEK2, PTEN, ARID2
